Paper: PMC11762539 (part 7 of 7)
Gene lists read by software from the paper's tables and supplementary files (Rummagene). Names were converted to human gene symbols, whatever the organism studied; row order is not kept.

Column: 12920_2025_2087_MOESM5_ESM.xlsx-AZFa_Del_PTM_DEGs-Unnamed_0
Genes (1421): A4GALT, AAMP, ABCA8, ABCA9, ABCD4, ABCG1, ABHD1, ABHD2, ABLIM1, ACADVL, ACAP1, ACE, ACOT13, ACP1, ACP5, ACR, ACRBP, ACRV1, ACSBG2, ACTA2, ACTB, ACTG1, ACTL7A, ACTL7B, ACTL9, ACTR10, ACTRT2, ACTRT3, ADAD1, ADAM29, ADAM32, ADAMTS1, ADCY5, ADIG, ADO, ADSS1, AEBP1, AFDN, AFG1L, AGBL5, AHNAK, AK1, AK3, AKAP1, AKAP12, AKAP14, AKAP19, AKAP3, AKAP4, AKAP9, AKIRIN1, AKR1C3, ALDH1A3, ALKAL2, ALKBH7, ALMS1, AMN1, AMZ2, ANGPTL1, ANGPTL4, ANGPTL5, ANKEF1, ANKRD13A, ANKRD7, ANP32B, ANTKMT, ANTXR1, ANXA2, ANXA5, ANXA7, AOC3, AP2B1, APH1B, APMAP, APOC1, APOD, APOE, AQP5, ARC, ARF4, ARF5, ARGLU1, ARHGAP28, ARHGAP35, ARIH1, ARL2, ARL4A, ARMC12, ARMC3, ARPC4, ARPC5L, ARPP19, ARRDC3, ASB17, ASPN, ASRGL1, ASS1, ATAD1, ATF6B, ATG3, ATP1A1, ATP2A2, ATP5IF1, ATP5ME, ATP5MJ, ATP6V1A, ATP6V1E2, ATP6V1F, AURKAIP1, AXL, B2M, BACE1, BAG1, BAG5, BAG6, BANF2, BAZ1A, BBIP1, BCL2L14, BEX3, BGN, BHLHE40, BICC1, BOD1L1, BOD1L2, BOLL, BPIFA3, BRAP, BRDT, BRI3, BSG, BTBD6, BTG1, BTG2, BZW1, C10orf120, C10orf53, C10orf62, C11orf58, C11orf65, C11orf71, C11orf96, C12orf60, C16orf82, C16orf90, C1R, C1S, C1orf185, C20orf141, C20orf144, C22orf23, C3orf22, C5orf15, C5orf52, C7, C8orf88, CA2, CABS1, CABYR, CACNB3, CALCOCO2, CALM1, CALM3, CALR, CAMK1D, CAMK4, CAMLG, CAPN2, CAPRIN1, CAPZA3, CAPZB, CARHSP1, CAT, CATSPERT, CATSPERZ, CBLN1, CBLN4, CBR3, CBX6, CBY2, CC2D1A, CCDC110, CCDC126, CCDC136, CCDC169, CCDC179, CCDC181, CCDC185, CCDC188, CCDC3, CCDC34, CCDC42, CCDC54, CCDC62, CCDC7, CCDC70, CCDC8, CCDC83, CCDC85B, CCDC88A, CCDC90B, CCDC91, CCER1, CCIN, CCL2, CCL3, CCL4, CCN1, CCN2, CCNA1, CCNB2, CCND1, CCND2, CCNL1, CCNL2, CCNY, CCSER2, CCT2, CCT6B, CD164, CD74, CD81, CD82, CD9, CD93, CDC34, CDC37, CDH11, CDHR2, CDK10, CDK5RAP3, CDKN3, CDV3, CEBPB, CEBPD, CENPU, CEP112, CEP170, CEP295NL, CEP350, CEP41, CEP43, CEP70, CEP85L, CETN1, CFAP184, CFAP206, CFAP210, CFAP276, CFAP300, CFAP36, CFAP53, CFAP68, CFAP90, CFAP91, CFAP97D1, CFD, CFH, CHCT1, CHD5, CHD9, CHKA, CHPT1, CIBAR1, CILP, CIMAP3, CIMIP1, CIMIP2A, CIMIP4, CIMIP6, CIRBP, CITED2, CKB, CKS2, CLDN11, CLEC11A, CLEC2B, CLEC3B, CLGN, CLIC1, CLIC4, CLK1, CLMN, CLPB, CLXN, CMIP, CMTM2, CNBP, CNN1, CNN3, CNTRL, COA8, COIL, COL14A1, COL1A1, COL1A2, COL3A1, COL6A1, COL6A2, COLEC11, COPRS, COTL1, COX5A, COX7A2, COX7B2, COX8C, COXFA4L3, CPE, CPXM1, CPXM2, CRABP2, CRAT, CREB3L1, CREBZF, CREM, CRISP2, CRISPLD2, CSDE1, CSKMT, CSNK1G2, CSNK2A2, CSRNP1, CST3, CSTB, CT83, CTNNB1, CTSC, CTSL, CTTN, CUL3, CUL9, CWC15, CWF19L2, CXCL16, CXCL8, CXorf65, CYB5R2, CYGB, CYLC1, CYLC2, CYP1B1, DAB2, DBF4, DCN, DCUN1D1, DDI1, DDIT4, DDX1, DDX20, DDX25, DDX3Y, DDX4, DDX5, DEFB119, DEMA1, DES, DESI1, DEUP1, DGCR6L, DHRS7, DKKL1, DLK1, DNAAF3, DNAJA4, DNAJB8, DNAJC15, DNAJC18, DNAJC21, DNAJC3, DNAJC4, DNAJC5B, DNAL1, DNALI1, DNASE1L3, DOCK5, DPCD, DPEP1, DPYSL3, DRG1, DRICH1, DSTN, DUSP1, DUSP15, DUSP2, DXO, DYDC1, DYNLL1, DYNLL2, DYNLRB2, DYRK3, DZIP1, ECH1, ECHDC2, ECM1, ECRG4, EEF1B2, EEF1G, EFCAB11, EFCAB6, EFHD2, EFNB1, EGFR, EGR1, EHD1, EIF4A1, EIF4A2, EIF4A3, EIF4E, EIF4G3, EIF4H, EIF5, EIF5A2, EIF5B, ELP5, EMC6, EMILIN1, EMP3, ENTPD2, EPCAM, EPHA6, EPHX1, EQTN, ERICH2, ERICH3, ERLN, ESS2, ETNK2, ETV1, EXT2, F3, F8, FAM120B, FAM177A1, FAM187B, FAM209A, FAM209B, FAM220A, FAM229A, FAM229B, FAM3C, FAM43A, FAM81B, FAM8A1, FANCD2OS, FANK1, FBLN1, FBLN2, FBLN5, FBRS, FBXO24, FBXO25, FBXO39, FBXW5, FCGRT, FEM1B, FGF7, FGFR1OP2, FGL2, FHAD1, FHL1, FHL2, FHL5, FIS1, FKBP1A, FLNA, FNBP1, FNBP4, FNDC11, FNDC8, FOS, FOXS1, FRG1, FSCN3, FSIP2, FTH1, FTL, FTMT, FUZ, FXR1, FXYD6, G0S2, G2E3, G6PD, GABARAP, GADD45B, GALNTL5, GAPDHS, GARIN1B, GARIN3, GARIN4, GARIN5A, GDI2, GGA1, GGH, GGN, GGNBP2, GHITM, GID4, GIGYF2, GIT1, GK2, GKAP1, GLIPR1L1, GLIPR1L2, GLO1, GLRX2, GLRX5, GMPS, GNAI2, GNAO1, GNAS, GNG2, GOLGA8B, GOLM1, GPATCH8, GPI, GPNMB, GPR135, GPX4, GRK4, GSG1, GSKIP, GSN, GSTM3, GTF2A2, GTF2I, GTSF1, GTSF1L, GUCY1A2, H1-7, H2AC1, H2AJ, H2AX, H2AZ2, HABP4, HBA2, HBB, HCFC1R1, HDAC11, HDGFL1, HEMGN, HES1, HEXA, HEXB, HEXIM1, HILPDA, HIP1, HK1, HLA-A, HLA-B, HLA-C, HLA-DPA1, HLA-DRA, HLA-E, HMGB4, HMGCS1, HMGN2, HMGN3, HMOX2, HNRNPA0, HNRNPA1, HNRNPA2B1, HNRNPDL, HNRNPH1, HNRNPK, HOOK1, HORMAD1, HSD17B11, HSD17B12, HSD17B3, HSF4, HSP90AA1, HSPA1A, HSPA1B, HSPA1L, HSPA4L, HSPA5, HSPB1, HSPB6, HSPB9, HSPE1, HSPH1, HTRA1, ICA1, ID2, IDI1, IER2, IER3IP1, IER5L, IFI16, IFI27, IFI6, IFITM1, IFITM2, IFITM3, IFNGR1, IFT22, IFT57, IFTAP, IGF2, IGFBP2, IGFBP4, IGFBP5, IGSF11, IL32, INMT, INPP1, INSIG1, INSL3, INTS6, IP6K2, IPO5, IQCE, IQCF1, IQCF2, IQCF3, IQCF5, IQCF6, IQGAP2, IQUB, IRAG1, IRF1, IRGC, ISCA1, ISG20L2, ISLR, ITM2A, ITM2B, IZUMO2, IZUMO4, JMJD1C, JPT1, JUN, JUNB, JUND, KAT2A, KCMF1, KCNMB1, KDM5B, KHDRBS3, KHSRP, KIF1C, KIF2B, KIF2C, KIF5B, KIF5C, KIF9, KLF10, KLHDC2, KLHDC9, KLHL10, KNSTRN, KPNA2, KRABD1, KRT13, KRT17, KRTCAP2, KTN1, LAMC3, LAPTM4A, LARP1B, LCA5L, LCN6, LCNL1, LDB2, LDHC, LDLR, LELP1, LEMD1, LEPROT, LGALS1, LGALS3, LGALS3BP, LIAT1, LIMA1, LKAAEAR1, LMNA, LPIN1, LPP, LRRC27, LRRC71, LRRCC1, LRRD1, LRRFIP2, LRRIQ1, LRRIQ3, LRRN3, LRTM3, LRTOMT, LRWD1, LSM14B, LSM4, LSP1, LTBP2, LTBP4, LTC4S, LUC7L3, LUM, LURAP1, LY6E, LYAR, LYLDT1, LYPD4, LYPLA1, LYZL1, LYZL2, LYZL6, LZIC, MACF1, MAEL, MAF, MAFB, MAFF, MAGEH1, MAP2K2, MAP7, MAPRE3, MARCKSL1, MAT2A, MATR3, MBD3L1, MCL1, MDK, MEA1, MEIOC, MEOX2, METAP1, METTL15, MEX3C, MEX3D, MFAP3L, MFAP4, MFF, MFGE8, MGST1, MICAL2, MICOS13, MID1IP1, MIDEAS, MIF, MIS18BP1, MISFA, MKRN2, MLF1, MMP14, MNS1, MORF4L2, MORN2, MORN3, MORN5, MOSPD3, MPC2, MRGBP, MROH7, MRPL21, MRPL34, MRPL36, MRPL41, MRPL47, MRPL51, MRPS15, MRPS25, MS4A14, MS4A5, MS4A6E, MSMO1, MSRB2, MSRB3, MT-ATP6, MT-ATP8, MT-CO1, MT-CO2, MT-CO3, MT-CYB, MT-ND1, MT-ND2, MT-ND3, MT-ND4, MT-ND4L, MT-ND5, MT-ND6, MT1A, MT1E, MT1M, MT1X, MT2A, MTCH2, MTPN, MTX1, MVP, MXRA8, MYC, MYG1, MYH10, MYH11, MYH9, MYL6, MYL9, MYLK, MYO1D, MYOCD, MYOZ3, MZT2A, MZT2B, N4BP2L2, NACA, NACA2, NAMPT, NCOR2, NDRG2, NDRG3, NDUFA1, NDUFA8, NDUFAF3, NDUFS5, NDUFV3, NEK2, NELFE, NEXN, NFE2L2, NFIX, NFKBIA, NFKBIB, NFKBIZ, NGLY1, NKAPL, NLRP1, NME5, NOVA1, NPC2, NPDC1, NPTN, NPTX2, NQO1, NR2F2, NR4A1, NR4A2, NRDC, NRIP3, NRP1, NSA2, NSMF, NSUN4, NTMT1, NUDT10, NUDT3, NUP214, NUPR2, OAT, OAZ1, OAZ3, OBSL1, ODC1, ODF1, ODF2, OGN, OLAH, OLFML2B, OLFML3, OMD, OPTN, OS9, OSBPL10, OSCP1, OSER1, OSR2, OTUB2, OXCT2, P4HB, PABPC1, PABPC3, PAFAH1B1, PALLD, PAOX, PAQR7, PARD6A, PAWR, PAXX, PBK, PCOLCE, PCP2, PCSK7, PCYT2, PDCD4, PDCL2, PDE1A, PDGFRB, PDGFRL, PDHA2, PDIA3, PDIA4, PDLIM2, PDLIM3, PDS5B, PDXK, PENK, PFKP, PFN2, PFN3, PFN4, PGAM2, PGBDF, PGF, PGK2, PGP, PHF7, PHKG2, PHLDA1, PHOSPHO1, PHYHD1, PHYHIPL, PI16, PIAS2, PIERCE1, PIH1D2, PILRB, PINK1, PKN2, PLAAT1, PLAAT4, PLAAT5, PLAC9, PLAGL1, PLCZ1, PLD3, PLEKHA4, PLEKHO1, PLK5, PLSCR1, PLTP, PMEPA1, PMP22, PMS1, PNISR, PNMA1, PNRC1, PODNL1, POLR1D, POLR2I, POLR3C, POMP, POR, PP2D1, PPDPF, PPFIA1, PPFIBP1, PPIB, PPM1G, PPM1J, PPP1R15A, PPP1R36, PPP1R7, PPP2CB, PPP2R1A, PPP3CA, PPP3R2, PRDM1, PRDX1, PRELP, PRH1, PRKAR1A, PRKAR2A, PRM1, PRM2, PRM3, PRNP, PROCA1, PROK1, PROS1, PRP4K, PRPH, PRPS2, PRR30, PRSS21, PRSS37, PRSS54, PRSS58, PSAP, PSMA1, PSMA2, PSMB9, PSMC1, PSME1, PSME4, PSMF1, PSMG1, PSORS1C1, PTCH2, PTGDS, PTGIS, PTN, PTP4A1, PTPRS, PTTG1, PYURF, QSOX1, QTRT1, RAB11FIP4, RAB11FIP5, RAB21, RAB31, RAB34, RAB3IP, RAB5C, RAB7A, RABIF, RAC1, RACK1, RAD23B, RALGPS2, RAMP2, RANBP9, RANGAP1, RANGRF, RAP1B, RAP1GDS1, RAPGEF3, RASD1, RASSF8, RBBP6, RBBP7, RBM3, RBM39, RBM6, RBMX, RBMXL2, RCN3, REEP6, RETREG1, RETREG2, RFX2, RGN, RGS2, RHOT2, RNASE4, RND1, RND2, RND3, RNF114, RNF133, RNF138, RNF139, RNF141, RNF151, RNF187, RNF19B, RNF24, RNF32, RNF38, ROPN1, ROPN1B, ROPN1L, RPGRIP1, RPL10L, RPL13A, RPL14, RPL17, RPL21, RPL23, RPL31, RPL36, RPL36A, RPL39, RPL39L, RPL41, RPL5, RPL7, RPL7A, RPLP2, RPN1, RPP38, RPS12, RPS17, RPS24, RPS27, RPS28, RPS29, RPS3A, RRAD, RRBP1, RSRP1, RTKN2, RUVBL2, S100A4, S100A6, SAMD4A, SAP18, SAR1A, SAT1, SAT2, SAXO1, SBDS, SBSPON, SCCPDH, SCN7A, SCP2, SCP2D1, SDCBP, SDF4, SDHD, SEC14L1, SEC62, SELENBP1, SELENOP, SELENOS, SERINC5, SERP2, SERPINB6, SERPINE2, SERPINF1, SERPING1, SERPINH1, SERTAD1, SESN3, SETD9, SF3B1, SFRP4, SH3BP5, SH3GL3, SH3GLB1, SH3RF2, SHCBP1L, SIK3, SIN3B, SIRPD, SKIL, SKP1, SLAIN2, SLC22A3, SLC25A33, SLC25A6, SLC39A13, SLC40A1, SLC66A2, SLC8B1, SLCO2B1, SMAP1, SMCP, SMIM47, SMKR1, SMOC1, SMTN, SNAI2, SNAP29, SNED1, SNRNP70, SNRPC, SNU13, SOCS2, SOCS3, SOCS7, SOD3, SOFU1, SON, SORBS1, SORBS3, SOX30, SOX4, SPA17, SPACA1, SPACA3, SPACA4, SPACA7, SPACA9, SPACDR, SPAG17, SPAG6, SPANXB1, SPANXD, SPARC, SPATA12, SPATA16, SPATA17, SPATA18, SPATA19, SPATA20, SPATA22, SPATA24, SPATA3, SPATA33, SPATA4, SPATA46, SPATA6, SPATA7, SPATA9, SPATS1, SPCS2, SPEM1, SPEM2, SPESP1, SPINK2, SPINT2, SPMIP3, SPMIP4, SPMIP5, SPMIP6, SPMIP9, SPON2, SPRY1, SPSB3, SPZ1, SQLE, SQSTM1, SRP9, SRPK1, SRPK2, SRPX, SRSF1, SRSF2, SRSF3, SRSF5, SRSF6, SRSF7, SSMEM1, SSX2IP, ST3GAL1, ST6GALNAC2, STARD10, STARD6, STK3, STK31, STK40, STMN1, STMN3, SUN3, SUN5, SUPT5H, SURF2, SVIP, SWI5, SYCE3, SYCP1, SYCP2, SYCP3, SYNE2, SYPL1, TAF10, TAF9, TAGLN, TBC1D21, TBL2, TBPL1, TCEAL8, TCEAL9, TCF7, TCFL5, TCIM, TCP10L, TCP11, TEKT1, TEKT2, TEKT3, TEKT5, TEKTIP1, TENT5C, TES, TEX26, TEX29, TEX30, TEX35, TEX36, TEX38, TEX44, TEX46, TEX55, TFAM, TFDP2, TFPI, TGFB1, THBD, THUMPD3, TIMD4, TIMP1, TIMP2, TIMP3, TIPE1, TKT, TLN1, TM2D3, TM4SF1, TMCO1, TMCO2, TMCO5A, TMED2, TMED9, TMEM120A, TMEM165, TMEM191C, TMEM210, TMEM225B, TMEM247, TMEM258, TMEM270, TMEM31, TMEM53, TMEM59, TMEM98, TMIGD3, TMSB10, TMSB4X, TMX4, TNFAIP6, TNFRSF19, TNFRSF1A, TNFSF10, TNNC1, TNP1, TNP2, TNS1, TOB2, TOMM20, TP53INP2, TP53TG5, TPBG, TPD52L3, TPGS1, TPGS2, TPM2, TPM4, TPP2, TPPP2, TPST1, TPT1, TRA2B, TRABD2A, TRAPPC12, TRIM13, TRIM36, TRIP12, TSACC, TSBP1, TSC22D3, TSC22D4, TSGA10, TSHZ2, TSKS, TSPAN16, TSPAN8, TSPYL1, TSPYL5, TSSK1B, TSSK2, TSSK3, TSSK6, TTC14, TTC29, TTC39A, TTLL2, TTLL7, TUBA1A, TUBA1B, TUBA3C, TUBA3D, TUBA4A, TUBB, TUBB4B, TUBG1, TUT4, TWIST2, TXN, TXNDC16, TXNDC2, TXNIP, TXNL4A, UBA52, UBB, UBE2J1, UBE2N, UBE2R2, UBE2S, UBL4B, UBQLN3, UBTD2, UBXN6, UGDH, ULK4, URI1, USP2, USP25, USP44, USP7, VAPA, VASN, VCAM1, VCF1, VEGFB, VRK3, VWA3B, WASF1, WASHC3, WDR53, WFDC3, WIPI2, WNT2B, XBP1, YBX1, YBX2, YBX3, YPEL1, YWHAZ, ZBBX, ZC2HC1C, ZC3H11D, ZC3H14, ZCRB1, ZDHHC3, ZFAND3, ZFAND4, ZFP36, ZFP36L2, ZFP91, ZMYND10, ZNF207, ZNF677, ZNF680, ZNF683, ZNF846, ZNRF4, ZPBP, ZPBP2, ZSWIM4

Column: 12920_2025_2087_MOESM7_ESM.csv--genesymbol
Genes (23): ANLN, ARMC10, ASB1, DES, DVL3, ECM2, EPB41L2, GJA1, KCTD13, KIF23, KIRREL3, KLHL12, KLHL8, LTBP3, PACSIN2, RGPD5, SH3BP4, SNX4, SPTBN1, STMN1, TRIOBP, TTLL9, WDR90
